Paper: PMC11810844
Gene lists read by software from the paper's tables and supplementary files (Rummagene). Names were converted to human gene symbols, whatever the organism studied; row order is not kept.

Column: mmc13.docx-2-ID
Genes (164): ABCA4 ABCA6 ACOXL ADAMTS9 AKR1B1 AKR1C1 AKR1C3 AMIGO2 ANPEP ANXA3 ARHGAP29 ASB2 BHLHE41 BIRC3 BTBD16 C1S C6orf58 CA2 CACNG6 CALB2 CALHM3 CASP1 CCDC80 CCL26 CD14 CDCA8 CDH16 CDH19 CHI3L1 CHODL CLEC7A COL12A1 CSF1R CSTA CXCL1 CXCL3 CXCL5 CXCL6 CYP24A1 CYP39A1 CYP4Z1 CYP7B1 DAZL DDC DEFB4A DHRS9 DISP2 DMBT1 DUOXA1 EGF ELFN2 ELOVL6 EYA2 FABP6 FGFBP1 FNDC1 GABARAPL1 GABRP GATM GLYATL2 GSG1 H4C13 H4C3 H4C4 HORMAD1 HS6ST2 HSD17B2 HSD3B1 HSPB8 IFI27 IFI44L IFI6 IL15 IL17RD IL1R2 IL20RB IL22RA2 IL36G IL7 INA IRAK3 IRX2 IRX5 ISG15 ISOC2 ITGBL1 JPH3 KCNB1 KRT33A KRT34 KRT6A KRTCAP3 LAIR1 LAMP3 LEMD1 LGI2 LIPA LRRC55 LTF LYLDT1 MILR1 MMP19 MMP7 MUC4 MYH15 MYL2 NIBAN1 NLRP7 NMB NMNAT2 NOG OLFM4 OLR1 OMA1 OXTR PAQR5 PCDH7 PFN2 PHEX PKP1 PLCL2 PLIN4 PLXDC2 PPARG PSCA PSG6 RAB15 RELB RERG RLN2 RPH3AL RPL39L RSPO3 S100A6 S100A7 S100A7A S100P SAA4 SERPINA3 SLC12A2 SLC16A5 SLC20A1 SLC6A14 SLITRK6 SSPN SUSD2 SYK SYT14 TFF2 TGM2 TLR2 TMEM139 TNFSF14 TPRG1 TSPAN2 TYMS UGT1A6 VIPR1 VNN1 VNN2 WNT4 ZFP42 ZG16B ZNF334
